Paper: PMC10791888 (part 3 of 4)
Gene lists read by software from the paper's tables and supplementary files (Rummagene). Names were converted to human gene symbols, whatever the organism studied; row order is not kept.

Column: Table1.XLSX-Table_S3-Unnamed_72
Genes (52): CHMP4B, CTSA, DDX20, DNM1L, EIF4A3, EIF4G3, ENDOG, EPRS1, FAR1, GATAD1, GDE1, GEMIN4, GEMIN7, GRAMD1C, GRSF1, IDH3B, ISG20L2, JAGN1, KMT2D, MARS1, MED12, MEPCE, MRPL13, MRPS26, MRPS5, MTERF4, NAE1, NDUFS7, NUP50, OCRL, PARP16, PIGK, PLD1, PLPP6, POLR2G, PSMA3, PSMC3, PSMD11, PSME3, QARS1, RPL17, RPL35A, S100P, SAMD4B, SH3BP4, SMG8, SP100, STK3, TNIP1, UTP3, VPS39, WWOX

Column: Table1.XLSX-Table_S3-Unnamed_73
Genes (50): CIRBP, CUL5, DDX6, DNM1L, DNPH1, EIF4G3, EMG1, EPS15, FARS2, GEMIN4, GLIPR1, GLRX3, GSDMD, IDUA, IVD, KARS1, LIMD1, MARS2, MGST1, MIF, MRPS5, MTPN, NARS1, NDUFV2, NHLRC2, NUP58, OLA1, PBRM1, PDCD4, PLEKHA5, PMM2, PNPO, POM121C, PSMA7, PSMD11, PSMD14, PTBP2, RHOA, RPL35A, RPL36, SBDS, SEC24D, SLC15A4, SMPD4, SPTA1, TGFB2, TRUB1, VPS51, XPNPEP1, ZFC3H1

Column: Table1.XLSX-Table_S3-Unnamed_74
Genes (53): CNN2, CWC25, DERA, DNPH1, DPP7, ELOVL5, EPHX2, ERF, EVPL, FBXO38, FBXO6, GLE1, GOLGA2, GORASP2, GSK3B, GTF2E1, IFNGR1, KHSRP, KIF13B, LPAR1, ME1, MLYCD, MPV17L2, MTCH1, NAE1, NARS1, NEDD8, NIT2, NUBP2, OCRL, PDCD5, PDIA3, PFN1, PNPO, POR, PSMA3, PSMC3, PSMD14, PSMD2, RBFOX3, RNF5, RPL36, RPUSD3, SCAF8, SERPINB12, SMPDL3B, SOD1, SPTBN2, TIGAR, TUT7, YARS1, YBX1, ZNHIT6

Column: Table1.XLSX-Table_S3-Unnamed_75
Genes (52): CNOT3, CWF19L2, DGKA, DPY30, DRAP1, ELP4, EPRS1, EVPL, EXOC5, FBXO7, FDPS, GLMP, GOSR1, GPAA1, GTF2A1, GTF2F2, IGHMBP2, KIF22, LIMD1, LRP4, MEPCE, MRPL13, MTCH1, MTPN, NAF1, NCBP1, NOL8, NR1H2, NUP50, PACSIN3, PDK3, PIK3C3, PKN1, PPP2CB, PSMA3, PSMB3, PSMD14, PSMD8, PSME1, PSME3, RBM22, RPS4Y1, SAMD4B, SERBP1, SH3GLB1, SORT1, SRP19, STBD1, TMEM259, UBE2V1, YBX1, YWHAZ

Column: Table1.XLSX-Table_S3-Unnamed_76
Genes (51): CNOT4, CYBA, DHRS7B, DTX3L, EBAG9, EMC10, EXT2, FA2H, FAU, FEN1, FGA, GPHN, GPS1, GSDMD, GTF2B, GTF2E1, GULP1, INTS12, KPNA3, LRP4, METTL15, MRTFA, MTERF4, NCBP1, NEDD8, NUP205, NUP42, NUP58, PGK2, PIK3C3, PKN1, PPT1, PRNP, PSMA7, PSMC3, PSMD2, PSME1, PSME2, RAB1B, RNF121, RPUSD3, SARS1, SIRT2, SLC11A2, SLU7, SPAST, SUDS3, TECPR2, TNFRSF1A, UTP3, YWHAZ

Column: Table1.XLSX-Table_S3-Unnamed_77
Genes (50): CNOT7, CYCS, DNAJC1, E2F4, EMG1, ERH, FA2H, FARP2, FBXO38, GALNS, GARS1, GRAMD1C, GSDMD, GTF2B, GTF2E2, H2AC21, HABP4, INTS3, KPNA6, MAGOH, METTL3, MFSD8, MTPN, MYO10, NIT2, NUP205, NUP50, OCRL, P2RX4, PIK3C3, PKN1, PLCB3, PRKAR1B, PSMC3, PSMD7, PSME1, PSME3, PUM2, RAB24, RNPC3, RSRC1, SERBP1, SKP1, SLU7, SPTA1, SRSF8, SUMF2, TGFB1I1, TNIP1, VIRMA

Column: Table1.XLSX-Table_S3-Unnamed_78
Genes (52): CORO1C, DAD1, DNAJC8, EEF1A2, EMSY, EVPL, FAM20B, FBXO6, FBXO7, GALNT4, GEMIN7, GRB2, GSK3B, GTF2F2, H2AC6, HABP4, HACD2, ISG20L2, KRT20, MAN1B1, MGST1, MIEN1, MTSS2, MYO15A, NUP50, NUP58, OPLAH, OSBP, PARS2, PDHX, PLCB3, PLD1, POLA1, PSAP, PSMD11, PSME1, PSME2, PTBP2, QARS1, RAB35, RMC1, RPL13, SAMD4B, SLC9A1, SNX11, STAM2, SUGP1, TAF10, TARS1, TIGAR, TRIM5, YARS1

Column: Table1.XLSX-Table_S3-Unnamed_79
Genes (51): CPS1, DARS1, DNPH1, EEF1D, EPHX2, FAM20B, FBXO7, FIS1, GABARAPL2, GFPT1, GLMN, GSDMD, GTF3C1, H2AX, HABP4, HCCS, HDAC7, ITIH1, LAMP2, MAPK1, MGST3, MPV17L2, MYH3, NCBP1, OBSL1, OSBP, OSBPL9, PDHX, PDIA3, PGAM1, PLD1, PMM2, PPP2CB, PSMB3, PSMD14, PSME2, PSME3, PTMA, RIDA, RMI2, RNF121, RPL17, SCAF8, SLU7, SP100, SYNGR2, TENT4B, TNIP1, UFD1, VMA12, YBX1

Column: Table1.XLSX-Table_S3-Unnamed_80
Genes (52): CTBP1, DBI, EEF1D, EFTUD2, EPRS1, FAR1, FKBP11, GABARAPL2, GAN, GLMP, GLRX, GTF2E1, H2AC6, H2BC18, HDAC7, HINT1, HRNR, KARS1, LAMTOR5, METTL3, MLYCD, MRPL11, NAF1, NDUFAF2, OSBPL9, OTUB1, PARS2, PDK3, PGRMC1, POLE3, PPP2CB, PPP5C, PPT1, PSMD2, PSMD7, PSMF1, QARS1, RNF121, RNF5, RPL13, RPL23, RPS15, SERBP1, SP100, SPTA1, TBC1D10B, TFB2M, TIGAR, TNIP1, TPP1, USP14, ZFC3H1

Column: Table1.XLSX-Table_S3-Unnamed_81
Genes (50): CTNNB1, DBT, EFTUD2, EHMT1, ERBIN, FAU, FKBP2, GARS1, GLRX, GNPDA1, GTF2F2, H2AX, HABP4, HRNR, HSD17B8, HSPA8, KHSRP, LGALSL, MFSD8, MPV17L2, MRPL13, NCBP1, NEFH, OTUB2, PARP16, PCYOX1, PGAM1, PIGK, POR, PPT1, PRDX4, PSAP, PSME1, PSMF1, QARS1, RAB1B, RPA2, RPL17, RPL32, RPL35A, RPS19, SLU7, SPTBN2, STAU1, TGFB2, TNFRSF1A, TNRC6A, TNRC6B, TTF1, VIL1

Column: Table1.XLSX-Table_S3-Unnamed_82
Genes (50): CTSA, DCAF6, EIF1AX, EIF2D, ERCC5, FBXO38, FRMD8, GATAD1, GDE1, GNPDA1, H2AC6, HABP4, HAT1, HSD17B8, HSPB1, ICE1, KRTCAP2, LHFPL2, MLYCD, MRPL11, MRPL14, NCLN, NMD3, PDHX, PDIA3, PDK3, PGRMC1, PKN1, PPP1R8, PRKAR1B, PSAP, PSEN1, PSME2, PSPH, RAB23, RAB24, RPL23, RPL36, RPS10, RRM2, SLC9A1, SRP19, SRSF8, TFPI2, TMED3, TNRC6B, TOLLIP, TP53RK, TUBA4A, YBX1

Column: Table1.XLSX-Table_S3-Unnamed_83
Genes (49): CUL4A, DDAH1, EIF3J, EIF4A3, EVPL, FIS1, FUCA2, GEMIN4, GEMIN7, GPHN, H2AX, HARS1, HAT1, HIRA, ICE1, IFNGR1, LAMTOR5, MAP2K1, MPV17L2, MRPL13, MRPL15, NDUFA12, NPLOC4, PDK3, PEX10, PGK2, PIGK, PLD2, PPP2CB, PSAP, PSEN1, PSMA3, PTPMT1, QARS1, RAB35, RAB9A, RPL35A, RPS4Y1, SCAF8, SMC5, STBD1, SUGP1, TIGAR, TPP1, TRAPPC9, TRUB1, TUBB4B, TUT7, ZYX

Column: Table1.XLSX-Table_S3-Unnamed_84
Genes (46): CUL5, DDX19B, EIF4G3, EIF5A, EXOC5, FKBP2, FZD6, GLE1, GLRX3, GPKOW, HABP4, HARS2, HINT1, HMGA1, IFNGR1, ING1, LARS1, MAPK3, MRPL13, MRPL14, MRPL43, NDUFAF1, NUP42, PGAM1, PIK3C3, PLPP6, PPFIA1, PSEN1, PSMA3, PSMB3, RAB6A, RAP1A, RARS1, RPL36, RPUSD3, SCO1, SERBP1, SOD1, SYNJ2, TENT4B, TM7SF3, TRIM3, TRIP10, TUT7, UHRF2, YARS1

Column: Table1.XLSX-Table_S3-Unnamed_85
Genes (49): CWF19L1, DERA, ELOVL5, EMSY, FAM91A1, FZD5, GALNT4, GLUD2, GOLGA2, GTF2A1, HBS1L, HCCS, HRNR, IDUA, ING1, INTS1, JADE1, MAN1B1, MAPRE3, MRPL15, MRPL46, MTPN, NFU1, NUP50, PITPNB, PLPP6, PNPO, PRDX5, PSMA7, PSMB3, PSMC3, PSMD7, PSMD8, RAB9A, RETSAT, RPL13, RPL37A, RPS4Y1, RSRC1, SEC23A, SERPINB12, SOD2, TCAF1, TNFRSF1A, TRIR, TSPAN14, USP24, UTP3, YBX1

Column: Table1.XLSX-Table_S3-Unnamed_86
Genes (45): CWF19L2, DFFA, ELP4, ENDOG, FBXO38, GAN, GORASP2, GSK3B, GTF2E1, HCFC2, HSPA1L, IFNGR1, IRF2BPL, JAGN1, MAPK3, MARCHF5, MRPL43, MRPS6, NCBP1, NIP7, NUP58, PLCB3, POGLUT1, POR, PSMC3, PSMD11, PSMD7, PSME1, PTPN1, RAD23A, RPL13, RPL17, RPLP1, RTRAF, SAMD4B, SEC24A, SH3BP4, SP100, TECPR2, TNIP1, TNRC6A, UBR2, USP34, VAV2, VIRMA

Column: Table1.XLSX-Table_S3-Unnamed_87
Genes (48): DAP3, DHPS, EMG1, EPRS1, FIS1, GATAD1, GDE1, GPAA1, GTF2E2, HABP4, HDAC6, HIKESHI, ICE1, IGFBP4, JADE1, JMJD6, KARS1, MARS1, MDFIC, MRPL46, MTPN, NDFIP2, NLE1, OBSL1, PLD1, PRNP, PSMD11, PSMD14, PSMD7, PSME1, PUM2, RAB23, RARS1, RPL23, RPL35A, RPS15, SAMD4B, SBDS, SEC24D, SH3GLB1, STUB1, THOC2, TNRC6B, TPM1, UBXN8, USP47, VPS39, YBX1

Column: Table1.XLSX-Table_S3-Unnamed_88
Genes (48): DCAF6, DIMT1, EPHX2, EPS15, FZD5, GEMIN7, GLE1, GPHN, GTF2F2, HERC2, HEXIM1, HMG20A, IGFBP4, IGHMBP2, JMJD6, KDM5A, LAMTOR5, ME1, MECP2, MRPS6, MTSS2, NEDD8, NMD3, OSBP, PLEKHA5, PSMA7, PSMD2, PSME1, PSME2, PTBP2, QARS1, RAB35, RARS2, RPL35A, RPL36, RPS19, SCAF8, SCP2, SETX, SIRT2, TDP2, TIMM29, TPP1, TRUB1, UPP1, VAMP2, VPS51, YWHAZ

Column: Table1.XLSX-Table_S3-Unnamed_89
Genes (48): DCP1B, DNAJB6, EPRS1, ERF, GABARAPL2, GLRX3, GLUD2, GPS1, H2AC21, HEXIM1, HINT1, HTT, IGHMBP2, ILKAP, KDM5A, KIF11, LGR4, MECP2, MED12, MTFMT, MYH3, NOM1, NPLOC4, P2RX4, PNPO, PSMC3, PSME1, PSME2, PSMF1, QARS1, RAB1B, RAB35, RAB6A, RFT1, RPL36, RPS4Y1, RRM2, SERPINB12, SKP1, SNX14, TGFB2, TMEM63A, TUT7, UBA1, USP24, WIPF2, YIF1A, ZFC3H1

Column: Table1.XLSX-Table_S3-Unnamed_90
Genes (48): DDX20, DNAJC1, ERBIN, EVPL, GAN, GOLGA2, GRAMD1C, GTF2B, H2AC6, HLA-E, HSPA8, IGHMBP2, IQGAP2, ITIH1, KLHL22, KMT5B, LIMS1, MEPCE, MTPN, MYO10, NUDT1, NUP205, PEX10, PPP2CB, PSMD11, PSME2, PSMF1, PTPN1, RAB24, RAB9A, RABGGTB, RARS1, RING1, RPS4Y1, RUFY1, SARS1, SH3BP4, SLC44A1, SLC9A1, SPAST, TIGAR, TMSB4X, UBE2V1, UBXN8, USP34, YIPF1, YKT6, ZNHIT6

Column: Table1.XLSX-Table_S3-Unnamed_91
Genes (46): DDX54, DNM1L, ERCC5, EXT2, GARS1, GPAA1, GRB2, GXYLT1, H2AX, HMG20A, HSPB1, ISCA1, ITGA11, ITPRIP, KMT5B, LAMTOR5, LRP4, METAP2, METTL2A, NARS1, NCBP1, NUP42, OFD1, PIK3C3, PPT1, PSMD14, PSME3, PTPN1, PTPRS, RAB6B, RAP1A, RARS1, RPL13, RPL37A, SARS1, SCO1, SEC23A, SLC38A9, SLC9A1, SLIRP, TMEM259, TNFRSF1A, TOLLIP, UFD1, USP47, VIRMA

Column: Table1.XLSX-Table_S3-Unnamed_92
Genes (46): DERA, DNPH1, ETV3, FA2H, GEMIN4, GPKOW, GSDMD, H6PD, HABP4, HSBP1, INTS1, ISCU, JAGN1, KDM2A, KRT20, LGR4, MARCHF5, METTL3, MGRN1, NAXD, NDUFAF1, NUP50, PFKM, PLD1, PRKAR1B, PSMD2, PTBP2, QARS1, RAB23, RAB9A, RHOA, RPL17, RPL37A, RPLP1, SCP2, SDHB, SEC24D, SLC9A1, SLU7, SMARCC1, TNFRSF1A, TNIP1, TOMM34, UFM1, VPS18, YBX1

Column: Table1.XLSX-Table_S3-Unnamed_93
Genes (45): DNAJC1, DTYMK, FAM20B, GLE1, GPS1, GSK3B, HABP4, HACD2, HSPA8, ITGA11, JMJD6, KCTD15, KLHDC10, LAMTOR5, LIMS1, MDFIC, MINPP1, MMAB, NCBP1, NDUFAF2, NUP58, PHF23, POM121C, PSAP, PSME1, RAB35, RAD23A, RANBP3, RASA1, RING1, RPL35A, RPLP1, RPS15, SDHB, SEC24A, SLIRP, SMC5, SMG8, SRSF8, TP53BP2, TPD52L1, TSPAN4, UPP1, VPS51, YWHAZ

Column: Table1.XLSX-Table_S3-Unnamed_94
Genes (45): DNAJC8, E2F4, FAR1, FBXO6, GORASP2, GRB2, GTF2E1, HARS2, HCCS, HSPB1, KARS1, KDM2A, KDM5A, KLHL22, LIMS1, LNPEP, MED12, MOSPD2, MPV17L2, NDUFB6, NME1, PHF23, PHF8, PPFIA1, PSMA3, PSME2, RAD23A, RAP2A, RASAL2, RBM22, RNF5, RPL36, RPS15, RPS19, SEC23A, SEC24D, SMPD4, SP100, SPTLC2, STUB1, TTC17, TUBA4A, UBA1, USP14, VTA1

Column: Table1.XLSX-Table_S3-Unnamed_95
Genes (44): DNM1L, EEF1D, FAU, FBXO7, GOSR1, GRSF1, GTF2F2, HAT1, HDAC7, IARS1, KHSRP, KIF11, KIF13B, KLK11, LOXL2, MEPCE, MRM3, MRPL13, NEFH, NOA1, PIK3C3, PIP4K2A, PRKAR1B, PSMB3, PSME3, RBFOX3, RFFL, RHOD, RMI2, RPL32, RPS19, RPS4Y1, SARS1, SEC24D, SERINC3, SMPDL3B, SPTA1, STAM2, SUGP1, TUBB4B, TUBG1, UBA5, USP47, YTHDF1

Column: Table1.XLSX-Table_S3-Unnamed_96
Genes (41): DNPH1, EEF1E1, FBXO6, FKBP11, GPHN, GSDMD, H2AC6, HDAC6, HINT1, IGHMBP2, KIF18B, KIF22, KLHL22, KRTCAP2, LRP4, MCCC2, MIF, MRPL13, MRPS12, NLE1, NR1H2, PIP4K2C, PRNP, PSMC3, PTBP2, RMC1, RPA2, RPS10, RPUSD3, SEC23A, SEC24A, SERINC3, SIN3B, SNX1, STAM2, STUB1, TENT4B, TWF2, UBASH3B, UBE2V1, WDHD1

Column: Table1.XLSX-Table_S3-Unnamed_97
Genes (43): DPM1, EFTUD2, FDPS, FKBP2, GSDMD, GTF2E1, H2AX, HEXIM1, HSD17B8, IL6ST, KIFC1, KLHL22, LAMP2, LAMTOR5, LRSAM1, MDFIC, MOSPD2, MRPL15, MTERF4, NMD3, NUP42, PKN1, PLD1, PSMD7, QARS1, RAB35, RNF115, RPL13, RPS4Y1, SARS1, SEC24A, SEC24D, SETX, SLC25A20, SLC9A1, STBD1, TARS1, TECPR2, TMEM259, UBTF, UFD1, UFM1, WDR4

Column: Table1.XLSX-Table_S3-Unnamed_98
Genes (43): DPY30, EIF3D, FRMD8, FZD5, GSK3B, GTF2E2, HABP4, HINT1, IFNGR1, INTS12, KMT2D, KPNA3, LAMTOR5, LNPEP, MAP4K4, MED12, MRPL13, MRPS12, MYO10, NR1H2, NUP50, POLE3, POLR2G, PSME1, RABEP1, RDH10, RPL17, RPL37A, SEC11A, SEC24D, SERPINB12, SLC25A1, SLC25A44, SMC5, SPTLC2, TECPR2, TENT4B, TMED3, TNIP1, UGDH, UNG, VAMP2, XIAP

Column: Table1.XLSX-Table_S3-Unnamed_99
Genes (44): EBAG9, EIF4G3, FUCA2, FZD6, GTF2B, GTF2F2, HCCS, HIRA, ILKAP, INTS2, KMT5B, KRT20, LOXL2, LRP4, MARCHF5, MIDEAS, MRPS18B, MRTFA, MYO15A, NUP58, OBSL1, POM121C, PRNP, PSME2, RAP2B, RPL13, RPL23, RPL35A, RPLP1, SEC23A, SLC15A4, SLC2A3, SLC30A7, SOD1, SPP1, SUMF2, TGFB1I1, TIGAR, TNIP1, TP53RK, UPP1, VIL1, VPS18, YBX1

Column: Table1.XLSX-Table_S3-Unnamed_100
Genes (44): EEF1D, ELOVL1, FZD6, GARS1, GTF3C1, HABP4, HCFC2, HMGA1, INTS3, IRF2BPL, L3MBTL3, LAMP2, LPCAT4, LRSAM1, MAST1, MOSPD1, MTCH1, MTERF4, NCBP1, OFD1, OPLAH, PRPF38A, PSMC3, PSMF1, RHOA, RPL17, RPL35A, RPL36, RPS15, SEC24D, SLC25A20, SLC5A6, SMC5, SPTA1, STAU1, TECR, TIGAR, TMEM259, TRAPPC9, TRUB1, USP14, VPS51, VPS72, YIF1A

Column: Table1.XLSX-Table_S3-Unnamed_101
Genes (43): EFTUD2, ELP1, GABARAPL2, GATAD1, H2AC6, HCCS, HDAC6, HSBP1, ISCA1, ITIH1, LAMTOR5, LIMD1, MAN1B1, MCCC2, MED12, MPV17L2, MTERF4, MTFMT, NDFIP2, OSBP, PHF23, PRPF38B, PSMD11, PSPH, RPL32, RPL36, RPS19, RPS4Y1, SKP1, SLC25A6, SP3, SPTLC2, STARD7, STK3, TNIP1, TSPAN14, TUT7, TYMP, VMA12, VTA1, YAP1, YBX1, ZMYND11

Column: Table1.XLSX-Table_S3-Unnamed_102
Genes (42): EIF4A3, ELP4, GALNT4, GEMIN4, H2AX, HDAC7, HEXIM1, HSPA8, ISG20L2, ITPRIP, LIMA1, LOXL2, MAOA, MIB1, MPV17L2, MRPL13, MTPN, NDUFA2, NEDD8, PHF8, PIK3C3, PSMA3, PTBP2, PTPMT1, RPL35A, RPS10, RPS4Y1, RPUSD3, SCO1, SLC2A3, SLC30A6, SPP1, SUMF2, TARS1, TGFB2, TNIP1, TUT7, TYMP, UBA1, UGDH, YIF1A, ZW10

Column: Table1.XLSX-Table_S3-Unnamed_103
Genes (41): EIF4G3, EMC10, GAN, GFPT1, HABP4, HEXIM1, HIKESHI, HSPB1, JADE1, KARS1, LIMD1, LPAR1, MAP2K1, MIF, MRPL13, MRPL43, MUC13, NDUFAF2, NFKBIB, PIK3C3, PLD1, PSMD8, QARS1, RAB1B, RPL36, RPS4Y1, RSRC1, SAMD4B, SERBP1, SLC30A7, SORT1, SRP68, TECR, TIGAR, TNRC6A, TYMP, UBE2I, UBE2M, UBE2V1, UPP1, YIPF5

Column: Table1.XLSX-Table_S3-Unnamed_104
Genes (39): ELOVL5, EPB41L5, GANAB, GLE1, HBS1L, HMG20A, HRNR, IARS1, JMJD6, KDM5A, LOXL2, LRP4, MAPK3, MOB2, MRPS10, MTCH1, MVK, NECAP2, NHLRC2, PIP4K2C, PLPP6, PSME1, RABEP2, RAP1A, RPS4Y1, S100A10, S100P, SEC23A, SERPINB12, SP100, SPAST, SRP9, TGFB2, TMCO1, TNRC6B, UBIAD1, UBR2, UFD1, YKT6

Column: Table1.XLSX-Table_S3-Unnamed_105
Genes (37): ELP4, EPHX2, GARS1, GLMP, HCCS, HSD17B8, HSPA8, ICE1, KDM5A, KHSRP, LYN, MAP2K1, MAPRE3, MPV17L2, MRPS26, MTERF4, NAGA, NEDD1, NIT2, PLD1, PNPO, PUM2, RARS1, RASA1, RPUSD3, SCCPDH, SEC23A, SEC24D, SLC25A44, SPTA1, SRP68, STAM2, THOP1, TMEM259, TOLLIP, UBXN8, UHRF2

Column: Table1.XLSX-Table_S3-Unnamed_106
Genes (37): EMC10, EPRS1, GATAD1, GLUD2, HCFC2, HSPA8, HTT, IFNGR1, KLF13, KLHDC10, MAIP1, MAPK3, MARCHF5, MRPL13, MRPS5, MTMR3, NARS1, NEDD8, NMD3, POLE3, POLR2G, RAB35, RHOC, RPL37A, SAMD4B, SCP2, SEC24D, SERBP1, SLIRP, SPTBN2, SRP9, SUMF2, TIGAR, TNFRSF10B, TPP1, UNG, USP14

Column: Table1.XLSX-Table_S3-Unnamed_107
Genes (35): EMG1, ERCC5, GEMIN7, GPHN, HERC2, ICE1, IGHMBP2, KLHL22, KMT2D, MAPK1, MAPRE3, MAST1, MRPL43, MRTFA, MTPN, NCBP1, NEFH, NOL8, POM121C, PPFIA1, RAVER2, RHOD, RPLP1, SARS1, SCYL2, SERPINB12, SLC38A9, SMPDL3B, SRP19, STAM2, TARS1, TNFRSF1A, TRIM3, UPP1, WDR5

Column: Table1.XLSX-Table_S3-Unnamed_108
Genes (36): EMSY, ERP44, GFPT1, GSK3B, HERC4, ING1, INTS12, ISCA1, KMT5B, MARCHF5, MCRS1, MDFIC, MRPS10, MSI2, NAF1, NCK1, NFKBIB, NOTCH2, PRNP, RBM6, RO60, RPS15, SBDS, SEC24D, SH3BP4, SLIRP, SNX1, STBD1, SUDS3, TGFBR1, TNIP1, TRIR, UBA1, UTP3, VMP1, YARS1

Column: Table1.XLSX-Table_S3-Unnamed_109
Genes (35): EPHX2, FAM20B, GLRX3, GTF2A1, HLA-E, INTS3, ISCU, JADE1, L3MBTL3, LAMTOR5, MAST1, MECP2, MFSD8, MRPS26, MTCH1, NCBP1, NMD3, NMI, NPLOC4, PSMA3, RHOA, RPA2, RPS19, SCP2, SEPTIN8, SH3GLB1, SNX14, SRSF8, SUMF2, SYNRG, TNIP1, TNRC6B, UBA1, UBXN8, VPS39

Column: Table1.XLSX-Table_S3-Unnamed_110
Genes (35): EPRS1, FAR1, GOLGA2, GTF2B, HMG20A, ISG20L2, ITGA11, JAGN1, LARS1, LNPEP, MECP2, MED12, MIEN1, MRPS5, MTERF4, NEDD8, NOTCH2, NSD2, NUP50, PUM2, RIDA, RPL35A, RRM2, SDHB, SERPINB12, SKP1, SPP1, STUB1, TAF10, TGFB2, TYMP, UBA1, UBR2, UFD1, VPS51

Column: Table1.XLSX-Table_S3-Unnamed_111
Genes (35): ERBIN, FARS2, GPAA1, GXYLT1, HSBP1, JMJD6, KARS1, KDM5A, LIMD1, LOXL2, MED12, METAP2, MLYCD, MRTFA, MYDGF, NIP7, NPC2, NUP205, NUP58, PSMD8, RAB35, RNF5, RTN3, RUFY1, SH3BP4, SLC11A2, SLC25A1, STAM2, TAPBPL, TARS1, TIMM13, UBE2I, UBXN8, UFM1, UPP1

Column: Table1.XLSX-Table_S3-Unnamed_112
Genes (35): ERCC5, FBXO38, GPHN, HABP4, HSPBP1, KDM2A, KDM5A, KIF11, LMCD1, LRP4, METAP2, METTL3, MPV17L2, MSL1, NAF1, NOL8, NPLOC4, NUP50, OPLAH, PSME1, RASA1, RPL32, RTTN, SARS1, SLC15A4, SLC9A1, SLU7, STBD1, THOP1, TIMM17A, TNIP1, UBE2M, UFD1, UNG, XPNPEP1

Column: Table1.XLSX-Table_S3-Unnamed_113
Genes (33): ERH, FBXO6, GPKOW, HACD2, HTT, KHSRP, KIF11, KIF18B, LMF2, LRRC8D, MGRN1, MKLN1, MRPL11, MTCH1, NFIA, NPLOC4, NSD2, OSBP, RHOA, RPS10, SBDS, SCO1, SLC39A14, SNX1, SOD1, TIGAR, TIMM9, TNIP1, TPP1, UBXN7, UPP1, USP14, YARS1

Column: Table1.XLSX-Table_S3-Unnamed_114
Genes (35): ETV3, FBXO7, GPS1, HARS1, IDUA, KIF22, KIFC1, KLHL22, LOXL2, LRSAM1, MINPP1, MMAB, MRPL13, MTERF4, NFKBIB, NUBP2, NUP205, OSBPL9, P2RX4, PTCD1, RIOX2, RPS4Y1, SDHB, SEC23A, SLU7, SNX11, SPTLC2, TMCC1, TMEM259, TNRC6B, TTF1, UFD1, USP14, YAP1, YBX1

Column: Table1.XLSX-Table_S3-Unnamed_115
Genes (34): EVPL, FEN1, GRB2, HARS2, IGHMBP2, KLF13, KMT2D, KMT5B, LYN, MAP4K4, MMAB, MPV17L2, MRPL14, MTMR3, NFXL1, NUCB1, NUP50, PARP16, PDHX, PUM2, RNF5, RPUSD3, SEC23A, SEC24D, SOD1, SP100, TARS1, TMEM201, TNIP1, TUBA4A, TUT7, UHRF2, USP24, YBX1

Column: Table1.XLSX-Table_S3-Unnamed_116
Genes (34): FAR1, FGA, GRSF1, HDAC7, IL6ST, KMT5B, KPNA6, LAMTOR5, MAGOH, MARCHF5, MPV17L2, MRPL13, MRPL15, MTSS2, NIT2, NUP50, PCYOX1, PDK3, PGAM1, QARS1, RO60, RPUSD4, SEC24A, SEPTIN8, SORT1, SPTA1, TECR, TNRC6B, TOLLIP, TUBB4B, TYMP, USP14, USP34, YIF1A

Column: Table1.XLSX-Table_S3-Unnamed_117
Genes (32): FAU, GABARAPL2, GSDMD, HEXIM1, ILKAP, L3MBTL3, LAMTOR5, LARS1, MAPK1, MAST1, MRPL13, MRPL15, MRPL43, MYH3, NOL8, NUP58, PFKM, PGK2, PGRMC1, RARS1, RPS10, RRP7A, SEC24D, SHANK2, SP100, SPTBN2, THOP1, TOLLIP, TYSND1, UBA1, USP47, WDR5

Column: Table1.XLSX-Table_S3-Unnamed_118
Genes (32): FBXO38, GALNS, GSK3B, HINT1, INTS12, LARS1, LIMS1, MARS1, MCCC2, MRPL15, MRPL46, MRPS12, NAF1, NOTCH2, NUTF2, PGAM1, PGM3, PIGK, RHOA, RRP7A, RTRAF, SERINC3, SHKBP1, SPAST, SRP19, TIGAR, TRIM5, UBA5, UBE2M, UFM1, VPS18, YARS1

Column: Table1.XLSX-Table_S3-Unnamed_119
Genes (33): FBXO6, GALNT4, GTF2A1, HSD17B8, INTS2, LIMA1, LIMD1, LOXL2, MARS2, MDFIC, MRPS12, MRPS18B, MRPS6, NCLN, NSD2, OBSL1, PHF23, PIGK, PKN1, RIDA, RTTN, SCAF8, SIN3B, SLC9A1, SPG7, STBD1, TNFRSF1A, TRIM65, UBE2M, UFD1, VPS51, WDR11, YIF1A

Column: Table1.XLSX-Table_S3-Unnamed_120
Genes (33): FIS1, GANAB, GTF2E1, HSPA8, INTS3, LIMD1, LOXL2, LRP4, MCRS1, MED12, MRPS18B, MRTFA, MSH3, NDUFA12, NSMCE3, OCRL, PIK3C3, PIP4K2A, PLD2, RPL32, SCAF8, SERBP1, SLC25A20, SLU7, SPTA1, SYNJ2, TNIP1, TYSND1, UBE2V1, UHRF2, VTA1, YIF1A, YKT6

Column: Table1.XLSX-Table_S3-Unnamed_121
Genes (31): FKBP2, GARS1, GTF2E2, HSPB1, ISCA1, LIPA, LPAR1, LRSAM1, MDC1, MIB1, MSL1, MTSS2, NDUFAF1, NUP205, OLA1, PIP4K2C, PLD1, PPFIA1, RPS10, SEC23A, SERPINB12, SLC25A44, SOD2, STAM2, TAF8, TNRC6B, UBA1, UBR2, USP14, XPNPEP1, YKT6

Column: Table1.XLSX-Table_S3-Unnamed_122
Genes (32): FZD5, GEMIN7, GTF2F2, IARS1, ISG20L2, LMBR1, LRP4, MAP4K4, ME1, MIF, MTERF4, MTFMT, MYH14, NDUFV1, OSBP, P2RX4, PLD2, PMM2, PRDX5, RPS4Y1, SEC24D, SH3BP4, SLC2A3, SPAST, TBC1D10B, TCAF1, UBE2I, UGDH, UNG, USP24, YBX1, ZDHHC20

Column: Table1.XLSX-Table_S3-Unnamed_123
Genes (31): FZD6, GFPT1, GTF3C1, ICE1, ITPRIP, LOXL2, LYN, MARCHF5, MED17, MKRN1, MTSS2, MUC13, MYH3, NFIA, PARS2, PDCD5, PNPO, POLDIP2, PRNP, RPUSD3, SH3GLB1, SLC5A6, SPTA1, TCAF1, TECPR2, UBXN8, UPP1, USP34, XPNPEP1, YTHDF1, ZW10

Column: Table1.XLSX-Table_S3-Unnamed_124
Genes (29): GABARAPL2, GLMN, H2AC6, IFNGR1, IVD, MAIP1, MAOA, MAST1, MEPCE, MOB2, MVK, MYO10, NFU1, PBX1, PIGK, POGLUT1, POR, PSMC3, RPUSD4, SIRT2, SSH3, STARD7, TECPR2, THOC2, UFD1, USP47, VIRMA, YARS1, YWHAZ

Column: Table1.XLSX-Table_S3-Unnamed_125
Genes (28): GAN, GLMP, H2AX, ING1, KDM5A, MAP2K1, MAPK1, MED12, METTL15, MPV17L2, MYO15A, NAA10, NIP7, PDHX, PIK3C3, PPP1R8, PPT1, PSMD11, RRP7A, SKP1, STAM2, SUMF2, TGFB2, TIMM29, UNG, VAMP2, WDR5, YBX1

Column: Table1.XLSX-Table_S3-Unnamed_126
Genes (29): GANAB, GLRX, HABP4, INTS1, KLF13, MAPK3, MCRS1, METTL3, MIB1, MRPL13, MYRF, NAA10, NAGA, NLE1, PDK3, PKN1, PPP2CB, PRNP, PSMD14, RTRAF, SLAIN2, SLC44A1, STUB1, TIMM22, TMEM63A, UBE2I, USP14, YARS1, YBX1

Column: Table1.XLSX-Table_S3-Unnamed_127
Genes (26): GARS1, GNPDA1, HARS1, IRF2BPL, KMT2D, MAPRE3, MFSD8, MIF, MLYCD, MRPL43, NCK1, NDUFAF1, NOTCH2, PFKM, PLCB3, PRDX5, PSAP, PSMD2, SLC9A1, TAPBPL, TMED3, TMSB4X, UBIAD1, XPNPEP1, YIF1A, YWHAZ

Column: Table1.XLSX-Table_S3-Unnamed_128
Genes (27): GATAD1, GPHN, HARS2, JADE1, KMT5B, MARS1, MIEN1, MOB2, MOSPD1, MRPS10, NDFIP2, NDUFA2, NDUFAF2, NSD2, PGAM1, PLD1, PRPF38A, PSEN1, RAB1B, SEC11A, SLU7, TENT4B, TMEM201, TNFRSF1A, UGDH, YBX1, YKT6

Column: Table1.XLSX-Table_S3-Unnamed_129
Genes (23): GDE1, GPKOW, HBS1L, JMJD6, L3MBTL3, MDC1, MLYCD, MPV17L2, MRPS26, NDUFA9, NDUFB6, NELFA, NUP205, PGRMC1, PMM2, PSMA3, RAB24, SERBP1, SMARCC1, TFB2M, TNFRSF1A, TOLLIP, YWHAZ

Column: Table1.XLSX-Table_S3-Unnamed_130
Genes (25): GEMIN4, GSDMD, HCCS, KARS1, LIMD1, MDFIC, MPV17L2, MRPL11, MRPL13, MRPS5, NDUFAF2, NEFH, NFU1, OGFR, PHF8, PPT1, PSMA7, PSMB3, RAB6B, SLC11A2, SMG8, SPTA1, TLCD1, TOM1, TRAPPC9

Column: Table1.XLSX-Table_S3-Unnamed_131
Genes (24): GFPT1, GSK3B, HCFC2, KDM5A, LMCD1, ME1, MRPL11, MRPL13, MRPL43, MRTFA, NDUFB6, NLE1, NMI, PACSIN3, PKN1, PRDX4, PSMC3, RAB9A, SLC2A13, SMPD4, SPTBN2, TNFRSF1A, TOMM34, TSPAN14

Column: Table1.XLSX-Table_S3-Unnamed_132
Genes (25): GLE1, GTF2A1, HDAC6, KHSRP, LMF2, MECP2, MRPL13, MRPL14, MRPS10, MSL1, NDUFS7, NME1, NOTCH2, PFKM, PLPP6, PRKAR1B, PSMD11, PSMD7, RABEP2, SLC44A1, SMPDL3B, SRP19, TNIP1, TOR1B, TWF2

Column: Table1.XLSX-Table_S3-Unnamed_133
Genes (25): GLMP, GTF2E1, HERC2, KMT5B, LOXL2, MED12, MRPL14, MRPL15, MRPS26, MTCH1, NDUFV2, NR1H2, NSD2, PHF23, PNPO, PRNP, PSMD14, PSME1, RABIF, SLC9A1, SNIP1, SURF1, TNS1, TP53BP2, VPS39

Column: Table1.XLSX-Table_S3-Unnamed_134
Genes (24): GLUD2, GTF2E2, HERC4, LAMTOR5, LPAR1, MEPCE, MRPL15, MRPL43, MRPS5, MTMR3, NEDD1, NSD3, PHF8, POLDIP2, PSAP, PSMD2, PSME2, RANBP3, SMPD4, SNX1, TAF10, TPP1, TRAPPC9, VPS51

Column: Table1.XLSX-Table_S3-Unnamed_135
Genes (24): GPHN, GTF2F2, HEXIM1, LARS1, LRP4, METTL2A, MRPL43, MRPL46, MRTFA, MYDGF, NEFH, NUCB1, OBSL1, PIP4K2A, POLE3, PSEN1, PSME1, PSMF1, RBM22, SMPDL3B, STBD1, TFB2M, TUBA4A, TWF2

Column: Table1.XLSX-Table_S3-Unnamed_136
Genes (24): GSDMD, H2AC21, HLA-E, LGR4, LYN, METTL3, MRPL46, MRPS6, MSL1, MYH3, NELFA, NUP58, PAK4, PIP4K2C, POLR3A, PSMC3, PSME2, PSPH, RHOD, SNIP1, SYNJ2, THUMPD1, TUBB4B, UGDH

Column: Table1.XLSX-Table_S3-Unnamed_137
Genes (24): GSK3B, H2AC6, HMG20A, LIMS1, MAGOH, MMAB, MRPS6, MRTFA, MTCH1, NAA30, NEO1, OBSL1, PEX10, PKN1, POR, PSMD7, PSME3, PTBP2, RPA2, SPTA1, TECPR2, TIMMDC1, TWF2, UTP3

Column: Table1.XLSX-Table_S3-Unnamed_138
Genes (24): GTF2A1, H2AX, HSBP1, LNPEP, MAN1A2, MOSPD1, MRTFA, MTERF4, MTFMT, NAA35, NFIA, OCRL, PHF23, PLD2, PPP1R8, PTBP2, PTPN1, QARS1, RPL13, SRP19, TGFB1I1, TLCD1, UBASH3B, VAV2

Column: Table1.XLSX-Table_S3-Unnamed_139
Genes (22): GTF2B, HABP4, HSPA8, LOXL2, MAN1B1, MPV17L2, MTMR3, MTPN, NFU1, OPLAH, PHF8, POLDIP2, PRDX5, PTCD1, RAB23, RARS1, RPL17, TARS1, THOC2, TMEM126A, UFD1, VMP1

Column: Table1.XLSX-Table_S3-Unnamed_140
Genes (22): GXYLT1, HARS2, HSPB1, MAPK1, MARS1, MRM3, MTPN, MTSS2, MYRF, NIT2, NOTCH2, PIK3C3, POLE3, PRPF38A, RAB1B, RAB35, RARS2, TDRKH, THUMPD1, UFM1, VMA12, WIPF2

Column: Table1.XLSX-Table_S3-Unnamed_141
Genes (23): HABP4, HAT1, MARS2, MCCC2, MRPL13, MTSS2, MYH14, NAA15, NLE1, NPC2, PACSIN3, PIP4K2C, PPFIA1, PSMA7, RAB24, RAB6A, RDH10, RPL35A, TECR, TIGAR, TMSB4X, VAMP2, YWHAZ
